Paper: PMC3704645
Source: Rummagene, which extracts columns of genes from supplementary tables. Genes are given as human symbols even where the study used another organism, and not in the table's order.

Column: pone.0068296.s002.xls-Foglio1-Unnamed_0
Caption: (TLR2), IL-8, HOXA1, some WNT genes and other chemokines and growth factors (Figure 3, **Table S1**)  Predicted target of miRNAs differentially expressed by ARPCs versus RPTECs with a fold-change ≥2. The genes reported in the table represents only genes of great interest for stem cell biology and were identified by the algorithms for the identification of microRNA targets that are present in miRBase 17.0, TargetScan 5.2, PicTar and RNA22 1.0 with high alignment score output. The green boxes represent the down-regulated miRNAs, instead red boxes show the up-regulated miRNAs. The blue boxes indicate the target genes predicted by at least 2 of 4 bioinformatic algorithms. The numbers in blue boxes represent the binding energy of the miRNA–target duplex. (see Excel file)(XLS)  Click here for additional data file
Genes (296): ACKR3 ADAM11 ADAM12 ADAM33 ADAM9 AQP10 AQP11 AQP2 AQP4 AQP6 AQP8 BCL2 BCL2L1 BCL2L2 BCL9 BCL9L BMP2 BMP3 BMP6 BMP7 BMP8A BMP8B BMPR1A BMPR1B BMPR2 CASP10 CCL1 CCL11 CCL13 CCL19 CCL22 CCL4 CCL5 CCL8 CCNC CCND1 CCND2 CCND3 CCNE1 CCNE2 CCNF CCNG2 CCNI2 CCNJ CCNL2 CCNT2 CCNY CD302 CD40 CD44 CD93 CDH1 CDH5 CDH6 CDHR1 CDK20 CDK5R1 CDK6 CDK9 CDKL2 CDKL4 CDKN1A CDKN2B CERT1 CNNM3 CNNM4 COL12A1 COL14A1 COL18A1 COL19A1 COL1A1 COL20A1 COL24A1 COL2A1 COL4A3 COL5A1 COL6A3 COL8A2 COL9A2 CXCL10 CXCL12 CXCL13 CXCL14 CXCL16 CXCL17 CXCL2 CXCL6 CXCL8 CXCR3 CXCR5 EFNA1 EFNA3 EFNA4 EFNB1 EFNB2 FGF1 FGF11 FGF13 FGF14 FGF17 FGF18 FGF19 FGF2 FGF4 FGF5 FGF7 FGF8 FGF9 FGFR1 FGFR2 FGFR3 FGFR4 HOXA1 HOXA10 HOXA3 HOXA4 HOXA5 HOXB13 HOXB3 HOXB4 HOXB5 HOXC11 HOXC4 HOXC6 HOXC8 HOXC9 HOXD1 HOXD13 HOXD4 HOXD9 IGF1 IGF1R IGF2BP1 IGF2R IGFBP3 IGFBP4 IGFBP5 IL10 IL10RA IL11 IL11RA IL12RB1 IL12RB2 IL13 IL15 IL15RA IL16 IL17A IL17RA IL17RB IL17RD IL17RE IL18RAP IL1B IL1R1 IL1RAP IL20 IL20RB IL22RA1 IL23A IL23R IL25 IL27RA IL2RB IL3 IL32 IL33 IL36B IL36G IL36RN IL5 IL5RA IL6R INHBA INHBB IRAK1 IRAK2 IRAK4 ITGA10 ITGA2 ITGA2B ITGA3 ITGA4 ITGA5 ITGA6 ITGA7 ITGA9 ITGAL ITGB1 ITGB3 ITGB4 ITGB5 ITGB7 ITGB8 LAMA3 LAMB4 LAMC1 LAMC2 LAMC3 MMP10 MMP11 MMP14 MMP15 MMP17 MMP19 MMP2 MMP24 MMP26 MMP3 MMP8 NFKB2 NMRK2 OSM PAX2 PAX5 PAX8 PCDH1 PCDH15 PCDH17 PCDH9 PCDHA1 PCDHA10 PCDHA11 PCDHA12 PCDHA13 PCDHA2 PCDHA3 PCDHA4 PCDHA5 PCDHA6 PCDHA7 PCDHA8 PCDHA9 PCDHAC1 PCDHAC2 PCDHB12 PCDHB4 PCDHB7 PCDHGA1 PCDHGA10 PCDHGA11 PCDHGA12 PCDHGA2 PCDHGA3 PCDHGA4 PCDHGA5 PCDHGA6 PCDHGA7 PCDHGA8 PCDHGA9 PCDHGB1 PCDHGB2 PCDHGB3 PCDHGB4 PCDHGB5 PCDHGB6 PCDHGB7 PCDHGC3 PCDHGC4 PCDHGC5 RUNX1 RUNX1T1 RUNX2 RUNX3 SMAD2 SMAD3 SMAD4 SMAD5 SMAD6 SMAD7 SNIP1 TLR4 TNFAIP1 TNFAIP2 TNFAIP3 TNFAIP8 TNFRSF1B TNFRSF21 TNFRSF6B TNFRSF8 TNFSF11 TNFSF4 TRAF4 TRAF7 VEGFA VEGFC WNT1 WNT10A WNT2B WNT3A WNT4 WNT5A WNT5B WNT7A WNT7B WNT8B
